Paper: PMC2767327
Gene lists read by software from the paper's tables and supplementary files (Rummagene). Names were converted to human gene symbols, whatever the organism studied; row order is not kept.

Column: v1.xml-Table_II-Unnamed_0
Genes (13): FTL, DHCR7, ACO1, CYBRD1, FXN, CALR, BMP2, FLVCR1, BMP4, BTBD9, CD163, FTH1, CP

Column: v1.xml-Table_II-Unnamed_3
Genes (15): IREB2, HMOX2, HFE, PGRMC1, HEPH, HAMP, HJV, HEPHL1, HMOX1, HP, GAST, MON1A, GDF15, GSTP1, PGRMC2

Column: v1.xml-Table_II-Unnamed_6
Genes (11): SMAD4, SLC11A2, TFR2, SMAD5, PLEKHB2, SLC40A1, TNF, SMAD1, TFRC, TMPRSS6, TF

Column: v1.xml-Table_V-Gene
Genes (5): CD163, CUBN, HFE, STEAP3, TF

Column: v1.xml-Appendix_2_Table_I-Gene
Genes (7): HEPHL1, CYBRD1, TMPRSS6, HJV, CUBN, EXOC6, SLC11A2
